Gene lists read by software from the paper's tables and supplementary files (Rummagene). Names were converted to human gene symbols, whatever the organism studied; row order is not kept.

Genes (380): A2M, A2ML1, ABI3BP, ACAN, ADAM10, ADAM11, ADAM12, ADAM15, ADAM17, ADAM19, ADAM22, ADAM23, ADAM28, ADAM29, ADAM32, ADAM33, ADAM8, ADAM9, ADAMTS1, ADAMTS10, ADAMTS12, ADAMTS13, ADAMTS14, ADAMTS15, ADAMTS17, ADAMTS18, ADAMTS19, ADAMTS2, ADAMTS3, ADAMTS4, ADAMTS5, ADAMTS6, ADAMTS7, ADAMTS8, ADAMTS9, ADAMTSL1, ADAMTSL2, ADAMTSL3, ADAMTSL4, ADAMTSL5, ADIPOQ, AEBP1, AGRN, AGT, ASPN, ASTL, BCAN, BGLAP, BGN, BMP1, BMPER, C17orf58, CCN1, CCN2, CCN4, CCN5, CCN6, CD109, CELA2A, CELA2B, CHAD, CHADL, CILP, CILP2, COCH, COL10A1, COL11A1, COL11A2, COL12A1, COL13A1, COL14A1, COL15A1, COL16A1, COL17A1, COL18A1, COL19A1, COL1A1, COL1A2, COL20A1, COL21A1, COL23A1, COL24A1, COL25A1, COL27A1, COL28A1, COL3A1, COL4A1, COL4A2, COL4A3, COL4A4, COL4A5, COL4A6, COL5A1, COL5A2, COL5A3, COL6A1, COL6A2, COL6A3, COL6A6, COL7A1, COL8A1, COL8A2, COL9A1, COL9A2, COL9A3, COLQ, COMP, CPAMD8, CRELD1, CRELD2, CRIM1, CRISPLD1, CRISPLD2, CST3, CST6, CST7, CSTA, CSTB, CTHRC1, CTSA, CTSB, CTSC, CTSD, CTSF, CTSG, CTSH, CTSK, CTSL, CTSO, CTSS, CTSV, CTSW, CTSZ, DCN, DPT, ECM1, ECM2, EDIL3, EFEMP1, EFEMP2, EGFLAM, EGLN2, EGLN3, ELANE, ELN, ELSPBP1, EMID1, EMILIN1, EMILIN2, EMILIN3, ESM1, F10, F12, F13A1, FAM20A, FAM20B, FAM20C, FBLN1, FBLN2, FBLN5, FBLN7, FBN1, FBN2, FBN3, FGG, FGL2, FMOD, FN1, FNDC1, FRAS1, GAS6, GLDN, HAPLN1, HAPLN2, HAPLN3, HAPLN4, HMCN1, HMCN2, HPSE, HPSE2, HSPG2, HTRA1, HTRA3, HTRA4, HYAL1, HYAL2, HYAL3, IGFALS, IGFBP2, IGFBP3, IGFBP4, IGFBP5, IGFBP6, IGFBP7, IGSF10, IMPG1, ITIH1, ITIH2, ITIH3, ITIH4, ITIH5, KAZALD1, LAMA1, LAMA2, LAMA3, LAMA4, LAMA5, LAMB1, LAMB2, LAMB3, LAMC1, LAMC2, LAMC3, LGI1, LGI2, LGI3, LGI4, LOX, LOXL1, LOXL2, LOXL3, LOXL4, LRG1, LTBP1, LTBP2, LTBP3, LTBP4, LUM, MASP1, MASP2, MATN1, MATN2, MATN3, MFAP1, MFAP2, MFAP4, MFAP5, MFGE8, MGP, MMP11, MMP12, MMP14, MMP15, MMP16, MMP17, MMP19, MMP2, MMP24, MMP25, MMP28, MMP3, MMP7, MMP9, MMRN1, MMRN2, MXRA5, NELL1, NELL2, NID1, NID2, NPNT, NTN1, NTN4, NTN5, NTNG1, NTNG2, OGFOD1, OGFOD2, OGN, OMD, OTOG, P4HA1, P4HA2, P4HA3, P4HTM, PAMR1, PAPLN, PAPPA, PAPPA2, PCOLCE, PCOLCE2, PCSK5, PCSK6, PI3, PLAT, PLAU, PLOD1, PLOD2, PLOD3, PODN, PODNL1, POSTN, PRELP, PRG2, PRG4, PRSS12, PRSS3, PXDN, PXDNL, PZP, RELN, RSPO1, RSPO2, RSPO3, RSPO4, SBSPON, SERPINA1, SERPINA10, SERPINA3, SERPINA5, SERPINB1, SERPINB2, SERPINB5, SERPINB6, SERPINB8, SERPINB9, SERPIND1, SERPINE1, SERPINE2, SERPINF1, SERPINF2, SERPING1, SERPINI1, SLIT1, SLIT2, SLIT3, SLPI, SMOC1, SMOC2, SNED1, SPARC, SPARCL1, SPOCK1, SPOCK2, SPOCK3, SPON1, SPON2, SPP1, SRGN, SRPX, SRPX2, ST14, SULF1, SULF2, SVEP1, TECTA, TGFBI, TGM2, TGM5, THBS1, THBS2, THBS3, THBS4, THSD4, TIMP1, TIMP2, TIMP3, TIMP4, TINAG, TINAGL1, TLL1, TLL2, TNC, TNFAIP6, TNN, TNXB, TSKU, VCAN, VIT, VTN, VWA1, VWA2, VWA3A, VWA3B, VWA5A, VWA5B2, VWA7, VWCE, VWF, ZP2
Column: 41598_2021_943_MOESM2_ESM.xlsx-Supplemental_Table_S2-Table_S2_Genes_that_significantly_correlated_with_age_in_different_tissues
Caption: limited to the core and regulatory matrisome (n = 512 genes) (Fig. 1c, Table **S1**)  Supplementary Tables

Genes (314): A2ML1, ACAN, ADAM11, ADAM12, ADAM15, ADAM17, ADAM23, ADAM28, ADAM32, ADAM8, ADAMDEC1, ADAMTS1, ADAMTS10, ADAMTS12, ADAMTS13, ADAMTS15, ADAMTS16, ADAMTS3, ADAMTS5, ADAMTS6, ADAMTS7, ADAMTS8, ADAMTSL1, ADAMTSL2, ADAMTSL3, ADAMTSL4, ADAMTSL5, ADIPOQ, AGRN, ASPN, BCAN, BGN, BMP1, BMPER, CCN1, CCN2, CCN4, CCN5, CCN6, CHADL, CILP, CILP2, COCH, COL10A1, COL11A1, COL11A2, COL12A1, COL14A1, COL15A1, COL16A1, COL17A1, COL1A2, COL21A1, COL23A1, COL24A1, COL25A1, COL4A1, COL4A2, COL4A3, COL4A4, COL4A5, COL4A6, COL5A1, COL6A1, COL6A2, COL6A3, COL6A6, COL7A1, COL8A1, COL8A2, COL9A1, COL9A2, COL9A3, COLQ, COMP, CPAMD8, CRELD1, CRISPLD1, CST3, CST6, CST7, CSTA, CSTB, CTHRC1, CTSB, CTSC, CTSD, CTSF, CTSG, CTSK, CTSL, CTSO, CTSS, CTSV, CTSW, CTSZ, DCN, DMBT1, DPT, ECM1, EDIL3, EFEMP1, EFEMP2, EGFLAM, EGLN1, EGLN2, EGLN3, ELANE, ELN, EMID1, EMILIN1, EMILIN2, EMILIN3, ESM1, F10, F12, FAM20A, FAM20B, FAM20C, FBLN1, FBLN2, FBLN5, FBLN7, FBN3, FGL2, FMOD, FN1, FNDC1, FRAS1, GAS6, GLDN, HAPLN1, HAPLN2, HAPLN3, HAPLN4, HMCN1, HMCN2, HPSE, HPSE2, HSPG2, HTRA1, HTRA3, HTRA4, HYAL1, HYAL2, IGFALS, IGFBP2, IGFBP3, IGFBP5, IGFBP6, IGFBP7, IGSF10, IMPG2, ITIH1, ITIH3, ITIH4, ITIH5, KCP, KY, LAMA1, LAMA2, LAMA3, LAMA4, LAMB1, LAMB3, LAMC2, LAMC3, LGI1, LGI2, LGI3, LGI4, LOXL1, LOXL2, LOXL3, LOXL4, LRG1, LTBP1, LTBP2, LTBP3, LTBP4, LUM, MASP1, MATN2, MATN3, MFAP1, MFAP2, MFAP3, MFAP4, MFAP5, MFGE8, MGP, MMP11, MMP14, MMP15, MMP16, MMP17, MMP19, MMP2, MMP24, MMP27, MMP28, MMP3, MMP7, MMP9, MMRN1, MMRN2, MXRA5, NELL1, NELL2, NGLY1, NID1, NPNT, NTN1, NTN5, NTNG2, OGN, OMD, P4HA1, P4HA2, P4HA3, P4HTM, PAMR1, PAPLN, PAPPA, PAPPA2, PCOLCE, PCOLCE2, PCSK6, PLAT, PLOD1, PLOD2, PLOD3, PODN, PODNL1, PRELP, PRG2, PRG4, PRSS12, PRSS3, PXDN, PXDNL, PZP, RELN, RSPO1, RSPO2, RSPO3, RSPO4, SBSPON, SERPINA1, SERPINA3, SERPINA5, SERPINA6, SERPINB13, SERPINB2, SERPINB3, SERPINB5, SERPINB6, SERPINB7, SERPINB8, SERPINB9, SERPIND1, SERPINE1, SERPINF1, SERPINF2, SERPING1, SERPINH1, SLIT1, SLIT2, SLIT3, SLPI, SMOC1, SMOC2, SNED1, SPARC, SPARCL1, SPOCK1, SPOCK2, SPON1, SPON2, SPP1, SRPX, SRPX2, ST14, SULF1, SULF2, TGFBI, TGM1, TGM2, TGM3, TGM5, THBS2, THBS3, THSD4, TIMP1, TIMP2, TIMP3, TINAGL1, TLL1, TNC, TNFAIP6, TNN, TSPEAR, VCAN, VIT, VTN, VWA1, VWA2, VWA3A, VWA5A, VWA5B2, VWA7, VWCE, VWF, ZP3
Column: 41598_2021_943_MOESM2_ESM.xlsx-Supplemental_Table_S4-Table_S4_Genes_that_were_differentially_expressed_between_sexes
Caption: limited to the core and regulatory matrisome (n = 512 genes) (Fig. 1c, Table **S1**)  Supplementary Tables

Genes (16): ADAMTS4, ADAMTS9, ADIPOQ, COL17A1, COL4A4, COMP, EGLN3, ESM1, LAMB3, LAMC3, PRSS1, PRSS2, SERPINE1, SPON1, THBS4, TNN
Column: 41598_2021_943_MOESM2_ESM.xlsx-Supplemental_Table_S5-Table_S5_ADPSBQ_high-variance_gene_clusters
Caption: limited to the core and regulatory matrisome (n = 512 genes) (Fig. 1c, Table **S1**)  Supplementary Tables

Genes (6): MMP3, RSPO1, SERPINA3, SERPINF2, SLPI, TGM5
Column: 41598_2021_943_MOESM2_ESM.xlsx-Supplemental_Table_S5-Unnamed_1
Caption: limited to the core and regulatory matrisome (n = 512 genes) (Fig. 1c, Table **S1**)  Supplementary Tables

Genes (32): ACAN, ADAMTS14, ASPN, CCN4, CILP, CILP2, COL11A1, COL1A1, COL6A6, COL9A3, CRISPLD1, CTSG, EMILIN3, FNDC1, HMCN2, ITIH3, LGI1, LUM, MASP1, MMP27, MMRN1, MXRA5, NTNG1, OGN, PRSS12, RELN, SBSPON, SERPINA5, SERPINE2, THSD4, TNC, TNFAIP6
Column: 41598_2021_943_MOESM2_ESM.xlsx-Supplemental_Table_S5-Unnamed_2
Caption: limited to the core and regulatory matrisome (n = 512 genes) (Fig. 1c, Table **S1**)  Supplementary Tables

Genes (11): ADAMDEC1, COL22A1, FRAS1, HTRA4, MMP7, MMP8, MMP9, PRG4, SERPINB2, SPP1, ST14
Column: 41598_2021_943_MOESM2_ESM.xlsx-Supplemental_Table_S5-Unnamed_4
Caption: limited to the core and regulatory matrisome (n = 512 genes) (Fig. 1c, Table **S1**)  Supplementary Tables

Genes (441): A2M, A2ML1, ABI3BP, ACAN, ADAM10, ADAM11, ADAM12, ADAM15, ADAM17, ADAM19, ADAM2, ADAM22, ADAM23, ADAM28, ADAM32, ADAM33, ADAM7, ADAM8, ADAM9, ADAMDEC1, ADAMTS1, ADAMTS10, ADAMTS12, ADAMTS13, ADAMTS14, ADAMTS15, ADAMTS16, ADAMTS17, ADAMTS18, ADAMTS19, ADAMTS2, ADAMTS3, ADAMTS4, ADAMTS5, ADAMTS6, ADAMTS7, ADAMTS8, ADAMTS9, ADAMTSL1, ADAMTSL2, ADAMTSL3, ADAMTSL4, ADAMTSL5, ADIPOQ, AGRN, AGT, AMBP, ASPN, BCAN, BGLAP, BGN, BMP1, BMPER, C17orf58, CCN1, CCN2, CCN4, CCN5, CCN6, CD109, CELA2A, CELA2B, CELA3A, CELA3B, CHAD, CHADL, CILP, CILP2, COCH, COL10A1, COL11A1, COL11A2, COL12A1, COL13A1, COL14A1, COL15A1, COL16A1, COL18A1, COL19A1, COL1A1, COL1A2, COL21A1, COL22A1, COL23A1, COL24A1, COL25A1, COL26A1, COL27A1, COL28A1, COL2A1, COL4A1, COL4A2, COL4A3, COL4A4, COL4A5, COL4A6, COL5A1, COL5A2, COL5A3, COL6A1, COL6A2, COL6A3, COL6A5, COL6A6, COL8A1, COL8A2, COL9A1, COL9A2, COL9A3, COLQ, COMP, CPAMD8, CRELD1, CRELD2, CRIM1, CRISPLD1, CRISPLD2, CST1, CST2, CST3, CST4, CST5, CST6, CST7, CST9, CSTA, CSTB, CTHRC1, CTSA, CTSB, CTSC, CTSD, CTSE, CTSF, CTSG, CTSH, CTSK, CTSL, CTSO, CTSS, CTSV, CTSW, CTSZ, DCN, DMBT1, DPT, ECM1, ECM2, EDIL3, EFEMP1, EFEMP2, EGFLAM, EGLN1, EGLN2, EGLN3, ELANE, ELN, EMID1, EMILIN1, EMILIN2, EMILIN3, EPYC, ESM1, EYS, F10, F12, F13A1, F7, FAM20A, FAM20B, FAM20C, FBLN1, FBLN2, FBLN5, FBLN7, FBN1, FBN2, FBN3, FGA, FGB, FGG, FGL1, FGL2, FMOD, FN1, FNDC1, FNDC8, FRAS1, GAS6, GLDN, HABP2, HAPLN1, HAPLN2, HAPLN3, HAPLN4, HMCN1, HMCN2, HMSD, HPSE, HPSE2, HSPG2, HTRA1, HTRA3, HTRA4, HYAL1, HYAL2, HYAL3, IBSP, IGFALS, IGFBP2, IGFBP3, IGFBP4, IGFBP5, IGFBP6, IGFBP7, IGFBPL1, IGSF10, IMPG1, IMPG2, ITIH2, ITIH3, ITIH4, ITIH5, ITIH6, KAZALD1, KCP, KERA, KNG1, KY, LAMA1, LAMA2, LAMA3, LAMA4, LAMB1, LAMB2, LAMB4, LAMC1, LAMC2, LAMC3, LGI1, LGI2, LGI3, LGI4, LOX, LOXL1, LOXL2, LOXL3, LOXL4, LPA, LRG1, LTBP1, LTBP2, LTBP3, LTBP4, LUM, MASP1, MASP2, MATN1, MATN2, MATN3, MEP1A, MEP1B, MFAP1, MFAP2, MFAP3, MFAP4, MFAP5, MFGE8, MGP, MMP1, MMP10, MMP11, MMP12, MMP13, MMP14, MMP15, MMP16, MMP17, MMP19, MMP2, MMP23B, MMP24, MMP25, MMP26, MMP27, MMP28, MMP3, MMP7, MMP8, MMP9, MMRN1, MMRN2, MXRA5, NDNF, NELL1, NELL2, NGLY1, NID1, NID2, NPNT, NTN1, NTN4, NTN5, NTNG1, NTNG2, OGFOD1, OGFOD2, OGN, OIT3, OMD, P4HA1, P4HA2, P4HA3, P4HTM, PAMR1, PAPLN, PAPPA, PAPPA2, PCOLCE, PCOLCE2, PCSK5, PCSK6, PI3, PLAT, PLAU, PLG, PLOD1, PLOD2, PLOD3, PODN, PODNL1, POMZP3, POSTN, PRELP, PRG2, PRG4, PRSS1, PRSS12, PRSS2, PRSS3, PXDN, PXDNL, PZP, RELN, RSPO1, RSPO2, RSPO3, RSPO4, SBSPON, SERPINA1, SERPINA10, SERPINA11, SERPINA4, SERPINA5, SERPINA6, SERPINA7, SERPINB1, SERPINB10, SERPINB11, SERPINB2, SERPINB3, SERPINB4, SERPINB5, SERPINB6, SERPINB8, SERPINB9, SERPIND1, SERPINE1, SERPINE2, SERPINE3, SERPINF1, SERPINF2, SERPING1, SERPINH1, SERPINI1, SERPINI2, SLIT1, SLIT2, SLIT3, SLPI, SMOC1, SMOC2, SNED1, SPARC, SPARCL1, SPOCK1, SPOCK2, SPOCK3, SPON1, SPON2, SPP1, SRGN, SRPX, SRPX2, ST14, SULF1, SULF2, SVEP1, TECTA, TGFBI, TGM1, TGM2, TGM3, TGM4, TGM5, THBS1, THBS2, THBS3, THBS4, THSD4, TIMP1, TIMP2, TIMP3, TIMP4, TINAG, TINAGL1, TLL1, TLL2, TNC, TNFAIP6, TNN, TNR, TNXB, TSKU, TSPEAR, VCAN, VIT, VTN, VWA1, VWA2, VWA3B, VWA5A, VWA5B1, VWA5B2, VWA7, VWCE, VWDE, VWF, ZP1, ZP3, ZPLD1
Column: 41598_2021_943_MOESM2_ESM.xlsx-Supplemental_Table_S7-Table_S7_Rank_sum_changes_from_Joined-N_to_cancer
Caption: limited to the core and regulatory matrisome (n = 512 genes) (Fig. 1c, Table **S1**)  Supplementary Tables

Genes (20): ADAM33, CCN5, COL10A1, COL11A1, COMP, CST1, CTHRC1, DPT, LGI4, MASP1, MMP1, MMP11, MMP7, MMP9, MMRN1, OGN, PCOLCE2, SPP1, SRPX, TNXB
Column: 41598_2021_943_MOESM2_ESM.xlsx-Supplemental_Table_S9-Table_S9_Results_comparing_CAFs_to_FIBs_using_Wilcoxon_Rank_Sum_Test
Caption: limited to the core and regulatory matrisome (n = 512 genes) (Fig. 1c, Table **S1**)  Supplementary Tables

Genes (14): ADAMTS4, ADIPOQ, CTSE, DMBT1, FGA, FGG, HMCN1, LAMC3, MFAP5, MMP12, MMP9, SERPINE1, SPP1, VWA3B
Column: 41598_2021_943_MOESM2_ESM.xlsx-Supplemental_Table_S10-Table_S10_High-variance_lung_idiopathic_lung_fibrosis_gene_clusters
Caption: limited to the core and regulatory matrisome (n = 512 genes) (Fig. 1c, Table **S1**)  Supplementary Tables

Genes (22): ADAMTS14, ADAMTS16, COL10A1, COL14A1, COL15A1, COL17A1, COL1A1, COL3A1, COL7A1, COMP, CTHRC1, FNDC1, HPSE2, MMP1, MMP11, MMP13, MMP7, MXRA5, SERPINB3, SERPINB5, SERPIND1, SMOC2
Column: 41598_2021_943_MOESM2_ESM.xlsx-Supplemental_Table_S10-Unnamed_1
Caption: limited to the core and regulatory matrisome (n = 512 genes) (Fig. 1c, Table **S1**)  Supplementary Tables

Genes (402): A2M, A2ML1, ABI3BP, ACAN, ADAM10, ADAM11, ADAM12, ADAM15, ADAM17, ADAM19, ADAM22, ADAM23, ADAM28, ADAM29, ADAM32, ADAM33, ADAM8, ADAM9, ADAMDEC1, ADAMTS1, ADAMTS10, ADAMTS12, ADAMTS13, ADAMTS14, ADAMTS15, ADAMTS16, ADAMTS17, ADAMTS18, ADAMTS19, ADAMTS2, ADAMTS3, ADAMTS4, ADAMTS5, ADAMTS6, ADAMTS7, ADAMTS8, ADAMTS9, ADAMTSL1, ADAMTSL2, ADAMTSL3, ADAMTSL4, ADAMTSL5, ADIPOQ, AEBP1, AGRN, AGT, ASPN, ASTL, BCAN, BGLAP, BGN, BMP1, BMPER, C17orf58, CCN1, CCN2, CCN4, CCN5, CCN6, CD109, CELA2A, CELA2B, CHAD, CHADL, CILP, CILP2, COCH, COL10A1, COL11A1, COL11A2, COL12A1, COL13A1, COL14A1, COL15A1, COL16A1, COL17A1, COL18A1, COL19A1, COL1A1, COL1A2, COL20A1, COL21A1, COL23A1, COL24A1, COL25A1, COL27A1, COL28A1, COL3A1, COL4A1, COL4A2, COL4A3, COL4A4, COL4A5, COL4A6, COL5A1, COL5A2, COL5A3, COL6A1, COL6A2, COL6A3, COL6A6, COL7A1, COL8A1, COL8A2, COL9A1, COL9A2, COL9A3, COLQ, COMP, CPAMD8, CRELD1, CRELD2, CRIM1, CRISPLD1, CRISPLD2, CST1, CST3, CST6, CST7, CSTA, CSTB, CTHRC1, CTSA, CTSB, CTSC, CTSD, CTSF, CTSG, CTSH, CTSK, CTSL, CTSO, CTSS, CTSV, CTSW, CTSZ, DCN, DMBT1, DPT, ECM1, ECM2, EDIL3, EFEMP1, EFEMP2, EGFLAM, EGLN1, EGLN2, EGLN3, ELANE, ELN, ELSPBP1, EMID1, EMILIN1, EMILIN2, EMILIN3, ESM1, F10, F12, F13A1, FAM20A, FAM20B, FAM20C, FBLN1, FBLN2, FBLN5, FBLN7, FBN1, FBN2, FBN3, FGG, FGL2, FMOD, FN1, FNDC1, FRAS1, GAS6, GLDN, HAPLN1, HAPLN2, HAPLN3, HAPLN4, HMCN1, HMCN2, HPSE, HPSE2, HSPG2, HTRA1, HTRA3, HTRA4, HYAL1, HYAL2, HYAL3, IGFALS, IGFBP2, IGFBP3, IGFBP4, IGFBP5, IGFBP6, IGFBP7, IGSF10, IMPG1, IMPG2, ITIH1, ITIH2, ITIH3, ITIH4, ITIH5, KAZALD1, KCP, KY, LAMA1, LAMA2, LAMA3, LAMA4, LAMA5, LAMB1, LAMB2, LAMB3, LAMC1, LAMC2, LAMC3, LGI1, LGI2, LGI3, LGI4, LOX, LOXL1, LOXL2, LOXL3, LOXL4, LRG1, LTBP1, LTBP2, LTBP3, LTBP4, LUM, MASP1, MASP2, MATN1, MATN2, MATN3, MFAP1, MFAP2, MFAP3, MFAP4, MFAP5, MFGE8, MGP, MMP1, MMP11, MMP12, MMP13, MMP14, MMP15, MMP16, MMP17, MMP19, MMP2, MMP24, MMP25, MMP27, MMP28, MMP3, MMP7, MMP9, MMRN1, MMRN2, MXRA5, NELL1, NELL2, NGLY1, NID1, NID2, NPNT, NTN1, NTN4, NTN5, NTNG1, NTNG2, OGFOD1, OGFOD2, OGN, OMD, OTOG, P4HA1, P4HA2, P4HA3, P4HTM, PAMR1, PAPLN, PAPPA, PAPPA2, PCOLCE, PCOLCE2, PCSK5, PCSK6, PI3, PLAT, PLAU, PLOD1, PLOD2, PLOD3, PODN, PODNL1, POSTN, PRELP, PRG2, PRG4, PRSS12, PRSS3, PXDN, PXDNL, PZP, RELN, RSPO1, RSPO2, RSPO3, RSPO4, SBSPON, SERPINA1, SERPINA10, SERPINA3, SERPINA5, SERPINA6, SERPINB1, SERPINB13, SERPINB2, SERPINB3, SERPINB5, SERPINB6, SERPINB7, SERPINB8, SERPINB9, SERPIND1, SERPINE1, SERPINE2, SERPINF1, SERPINF2, SERPING1, SERPINH1, SERPINI1, SLIT1, SLIT2, SLIT3, SLPI, SMOC1, SMOC2, SNED1, SPARC, SPARCL1, SPOCK1, SPOCK2, SPOCK3, SPON1, SPON2, SPP1, SRGN, SRPX, SRPX2, ST14, SULF1, SULF2, SVEP1, TECTA, TGFBI, TGM1, TGM2, TGM3, TGM5, THBS1, THBS2, THBS3, THBS4, THSD4, TIMP1, TIMP2, TIMP3, TIMP4, TINAG, TINAGL1, TLL1, TLL2, TNC, TNFAIP6, TNN, TNXB, TSKU, TSPEAR, VCAN, VIT, VTN, VWA1, VWA2, VWA3A, VWA3B, VWA5A, VWA5B2, VWA7, VWCE, VWF, ZP2, ZP3
Column: 41598_2021_943_MOESM2_ESM.xlsx-Supplemental_Table_S12-Table_S12_Gene_analysis_overlaps
Caption: limited to the core and regulatory matrisome (n = 512 genes) (Fig. 1c, Table **S1**)  Supplementary Tables

Paper: PMC8566510
